Paper: PMC10076512
Gene lists read by software from the paper's tables and supplementary files (Rummagene). Names were converted to human gene symbols, whatever the organism studied; row order is not kept.

Column: main.nxml--Unnamed_0
Caption: income from non-farm family businesses and off-farm employment wages are reported in Table 6, **Table 7**  Average effects of containment measures on the likelihood that the income from wage employment increasedVARIABLESSAHAGAITRCFLNEBCSCCObservationsPseudo R2
Genes (5): ACSM3 AGA CFL1 GPR180 SERPINB3
